Paper: PMC7714427
Source: Rummagene, which extracts columns of genes from supplementary tables. Genes are given as human symbols even where the study used another organism, and not in the table's order.

Column: v1.xml-Table_1-Kinesin
Genes (11): KIF13A, KIF5A, KIF17, KIF21B, KIF5B, KIF16B, KIF13B, KIF5C, KIF21A, KIF1C, KIF1A
